Gene lists read by software from the paper's tables and supplementary files (Rummagene). Names were converted to human gene symbols, whatever the organism studied; row order is not kept.

Genes (50): MPPED2, CSPP1, RPS6KA3, FOS, LRATD1, MEGF9, DIRAS1, MERTK, KRIT1, POGK, SLC6A8, NCBP1, ZC3H12B, SIRAL1, PCDHA11, NCOA4, SRGAP1, MUL1, SATB2, UNK, MIA3, SAMD12, UBQLN1, MIEF1, SRSF1, FURIN, PCGF5, PHC2, PPP1R11, PCDH17, EPHB4, FOSL1, PLXNA4, TMEM201, SNN, COPS7B, KIAA1549, TRAM2, MXD1, TCF12, HOXB3, SUCLA2, XRRA1, ELK3, DENND11, GUCY1A1, NOVA1, MED1, TAF9B, NRF1
Column: NIHMS323367-supplement-9.xls-miRNA_target-X129
Caption: more positive siRNAs (confirmed hits); Green, genes with <2 positive siRNAs. See Supplementary Tables 2–**8**

Genes (50): CTDSP1, GAB2, POLA1, PPP1CB, YAF2, HOXC6, CPD, SIX4, RSF1, OR51E2, SSBP3, PDIK1L, MTDH, CRACD, FANCF, NAIF1, SOX7, MET, TCF4, L3MBTL4, MYO1C, HDAC4, KLF9, FOXF2, FOXK1, PCGF5, SDHC, FAM120C, SDC1, SNRK, TNRC18, NDRG3, NSMAF, PPP1R16B, MMP11, ZFHX3, EPS15, UBQLN2, MEX3B, PHLDA3, MKRN3, VAMP2, TRIM2, NDRG4, EPB41, TBC1D12, PCDHA12, DLGAP2, MARK1, SMCR8
Column: NIHMS323367-supplement-9.xls-miRNA_target-X130
Caption: more positive siRNAs (confirmed hits); Green, genes with <2 positive siRNAs. See Supplementary Tables 2–**8**

Genes (50): HEG1, SLAIN2, TBC1D22B, FAT3, GABBR2, FOXP1, MEX3C, CTDSP2, PICK1, PCDHA13, KAT7, SNX27, MSI2, NEDD4L, PDE3B, UNC13A, MGAT4A, PDS5A, VAPB, NUFIP2, YES1, OVOL1, TET1, PPP2R2C, NBEA, CREBZF, KLHL31, FRS2, UBASH3B, ERBIN, AGFG1, MBTD1, KPNB1, TCFL5, TAGLN2, POLDIP3, NCOR2, DNAJB11, SEPHS1, MRAS, SNX16, RUNX1T1, SLF2, EPB41L5, LARP4B, SP1, SEMA4B, ZNF281, TRIP12, NFAT5
Column: NIHMS323367-supplement-9.xls-miRNA_target-X131
Caption: more positive siRNAs (confirmed hits); Green, genes with <2 positive siRNAs. See Supplementary Tables 2–**8**

Genes (48): PDZD4, SP6, OXSR1, XIRP1, HIP1, USP37, HYOU1, TMBIM6, MFAP3L, PPP2R5B, PIK3AP1, TEAD1, KREMEN1, TAFA5, UBE2D2, MTA1, EPHA4, CTDSPL, PCDHA2, NKX2-1, PER3, MRPS25, CYTH1, LASP1, NEGR1, FURIN, G3BP2, MDGA1, SACS, MIER1, TET3, GABRB2, ZZZ3, ERBB3, DNAL1, NDRG3, NCLN, SLC10A3, NAIF1, SOCS4, TRPC5, CRIM1, PPP1R3B, SNX29, FBXO45, LCORL, ZBTB41, OAZ3
Column: NIHMS323367-supplement-9.xls-miRNA_target-X132
Caption: more positive siRNAs (confirmed hits); Green, genes with <2 positive siRNAs. See Supplementary Tables 2–**8**

Genes (50): SGMS1, EPHA5, CTNND1, MITF, MSRB3, SLC1A2, PCDHA3, LCORL, ZIC1, IKZF2, LHFPL6, GABRA4, PHC1, NFIB, SOX4, HK1, FUT9, UBE2R2, PHF20, MECP2, XPO5, MYH10, THAP12, NPAS3, TENT5C, ULK1, PLA2G3, PRKG1, DNM3, SOX12, TMEM123, NAP1L5, PAK1, TMEM178A, NCOA3, MGA, NECAB3, TENT4B, ERBB4, SPIN1, CRKL, SGSM2, PTCH1, FEM1C, SAMD12, YPEL2, LCOR, CHST15, TIAM1, TEK
Column: NIHMS323367-supplement-9.xls-miRNA_target-X133
Caption: more positive siRNAs (confirmed hits); Green, genes with <2 positive siRNAs. See Supplementary Tables 2–**8**

Genes (49): DNMT3A, LIFR, FXR1, SSR1, TFRC, PHF13, PTAR1, EREG, PCDHA4, UPF1, R3HDM2, PLAGL2, SLITRK2, NAPEPLD, CYRIB, GAPVD1, FGD6, TMOD1, SH3BP4, NDST1, ZC3H7A, SPSB1, EPHA7, HLF, LDB3, PI4KB, PAX9, SRGAP2, SEC62, NTNG1, PAPPA, SHKBP1, CYTH1, NLGN4X, TMEM150A, PEDS1-UBE2V1, GALNT4, NEO1, XYLT1, NAP1L3, IRS1, KMT2A, CDK12, MIB1, LIMCH1, USP47, SLC30A3, MTDH, ZNF207
Column: NIHMS323367-supplement-9.xls-miRNA_target-X134
Caption: more positive siRNAs (confirmed hits); Green, genes with <2 positive siRNAs. See Supplementary Tables 2–**8**

Genes (48): JPT1, NRM, TMEM200B, PCDHA5, JMJD1C, TSPYL4, ZNF385B, ONECUT2, PAQR8, SSH2, FGF7, SLC35A3, TMEM143, DOLPP1, NAV3, PTGER3, MLLT6, SHANK2, TMSB4X, RANBP9, YOD1, PIK3R1, UQCC1, FAM199X, NEFH, EPHB4, SINHCAF, NEDD4, LGR4, ZHX3, GALNT16, MOB3B, HACD3, LMNB1, VAPB, CRTC3, TGFBR2, ESR1, LIN28B, PIP4K2B, PNPLA6, CDK16, SELENOT, FZD6, MTMR14, NLK, GAS7, SIPA1
Column: NIHMS323367-supplement-9.xls-miRNA_target-X135
Caption: more positive siRNAs (confirmed hits); Green, genes with <2 positive siRNAs. See Supplementary Tables 2–**8**

Genes (49): MPPED2, PTPRS, LIMD2, NCAM1, TOX3, PDE8A, PCDH11X, FJX1, STX5, SLC38A1, DOT1L, HACD3, CYB5A, FAM76B, PLAG1, PLAGL2, MOB1B, ZNF385A, ETNK1, UBTF, SHOX, MYEF2, POU4F2, SERBP1, MTCH2, CSDE1, NRK, ZNF518A, VANGL2, TMSB4Y, TNN, CHST15, LIN7C, RBM27, WDFY3, LRIG1, ZFHX4, GCNT2, PCDHA6, NEDD4L, GCLM, ST8SIA2, NFIB, ERBB3, JMY, CNEP1R1, AGFG2, NT5DC1, OSGIN2
Column: NIHMS323367-supplement-9.xls-miRNA_target-X136
Caption: more positive siRNAs (confirmed hits); Green, genes with <2 positive siRNAs. See Supplementary Tables 2–**8**

Genes (49): SLC4A4, MYO1C, P2RX7, STX12, DCAF8, NCAN, ZKSCAN8, PDXDC1, RIMKLB, TSC1, FOXJ1, TSC22D2, PCDHA7, NEFM, NUDT21, EREG, MMGT1, DRP2, GATAD2B, LIN28B, MTPN, HS3ST4, MOSPD1, MTF1, GDI1, VCPIP1, CSMD1, PPP1R12B, SKAP2, PCDH11Y, ZNF532, SETD3, GIGYF1, ZNF436, NKAIN1, VCF1, LRRC7, PEX2, UHRF1, PURB, PLEKHA1, NUP50, PLEKHA6, SLC2A13, DAAM2, RBFOX2, SYP, LMNB2, KCTD4
Column: NIHMS323367-supplement-9.xls-miRNA_target-X137
Caption: more positive siRNAs (confirmed hits); Green, genes with <2 positive siRNAs. See Supplementary Tables 2–**8**

Genes (47): PCDHA8, PPP1R3F, PAN3, GLIS3, MTF2, PGAM1, FOXK1, TOMM70, TOP2A, NDST1, DACT1, PCLO, MTSS1, ZNF207, NLGN4X, VEGFA, GCC2, IGF2BP1, RARB, EYA1, NEK4, WDR82, SLF2, TAF7L, GLDN, FAM8A1, TTL, PPARA, KMT5B, ZNF740, MAN2A1, TTYH2, SLC4A1, SLC9A6, MPPED2, CTNNBIP1, RBPMS2, RAD23B, PPP2R5C, KMT5A, NUFIP2, WASHC4, OLFML2A, KAT6B, SLC2A4RG, USP46, DSC2
Column: NIHMS323367-supplement-9.xls-miRNA_target-X138
Caption: more positive siRNAs (confirmed hits); Green, genes with <2 positive siRNAs. See Supplementary Tables 2–**8**

Genes (45): LPP, PPP6C, FAT3, PHLPP2, MRPS25, ZNF507, FAIM2, UHRF2, PCDHAC1, DCAF12, MYT1L, NLGN4Y, GLS, RCAN2, PARG, TRHDE, ONECUT2, GALNT13, WNT4, NFAT5, TENM1, DAPK1, SGCD, PGAP1, SLC4A7, CXCL8, GDA, DTX4, TOX, SYNCRIP, TAFA1, RAD9A, CUL2, UTY, MAPK8IP3, PPP2CB, SLC44A2, KAT6B, UBE2V1, GNG2, MYH10, NIPBL, SMARCC1, RCOR1, PPM1L
Column: NIHMS323367-supplement-9.xls-miRNA_target-X139
Caption: more positive siRNAs (confirmed hits); Green, genes with <2 positive siRNAs. See Supplementary Tables 2–**8**

Genes (46): SH3RF3, USP15, RANBP2, GIGYF1, RNF111, SMYD2, RET, TENM4, OVOL1, TUB, PPP1R15B, PHTF2, MTA2, PCDHAC2, DCAKD, SLC6A17, FAM20B, DUSP2, STING1, NKX3-2, MYRIP, ZNF618, GOT2, SOCS7, VGLL4, WDR82, PCDHA1, EEIG1, NAGS, TEAD1, XPO4, NFIB, PRKAB2, BEND3, PPTC7, UBE2G1, GNPNAT1, YES1, NOVA1, FBXW11, PGGT1B, GATAD1, LRAT, CYLD, NAB1, INHBB
Column: NIHMS323367-supplement-9.xls-miRNA_target-X140
Caption: more positive siRNAs (confirmed hits); Green, genes with <2 positive siRNAs. See Supplementary Tables 2–**8**

Genes (46): SRCIN1, PCDHA10, NEMP1, REV1, INO80, PIK3R3, NKAIN2, PAPOLA, ZC3HAV1, DCBLD2, PRDM16, MTF1, MAFK, EDC3, USP42, DCUN1D2, GRIA2, FBXW7, MARCKS, PRKG1, TENT4B, GEMIN8, NSD2, FAM43A, KPNA3, SIVA1, NAALADL2, NPTX1, NRP1, PPP1R16B, FAM117A, PHACTR4, GJA1, PCGF3, NBEA, RNF38, GOLPH3, YWHAZ, ERP44, SNAP25, RAP1A, SOX11, WDR37, ICE2, WWC2, TLN2
Column: NIHMS323367-supplement-9.xls-miRNA_target-X141
Caption: more positive siRNAs (confirmed hits); Green, genes with <2 positive siRNAs. See Supplementary Tables 2–**8**

Genes (47): GOPC, OPCML, KPNA6, SOX2, ELL2, GMFB, DCLK1, NCK2, YOD1, SNCA, TXNDC5, MBNL1, FEZ2, NELFA, DDX3X, INTS6, NKTR, GRIK2, PCGF6, ZNF800, MTMR1, RHBDL3, PCDHA11, ZBTB34, NCKIPSD, LRRC20, SIX4, RNGTT, USP54, ZBTB10, PHF20L1, NTRK3, PARD6G, PPP1R9A, PCNX1, AMER2, TRPC4AP, RAP2B, GHRH, DENND10, UNC13B, PRMT8, SOX4, PIKFYVE, PSMF1, MBD6, NCAM1
Column: NIHMS323367-supplement-9.xls-miRNA_target-X142
Caption: more positive siRNAs (confirmed hits); Green, genes with <2 positive siRNAs. See Supplementary Tables 2–**8**

Genes (47): RHOBTB1, CDK16, NUCLEOLIN, NCOA1, SRPRA, PDE4A, DCUN1D4, IQSEC1, ELMO2, PHAX, FGD1, XIAP, MTMR10, UBE2E2, NCAN, NUS1, MECP2, MBNL1, SOX11, PTER, LASP1, PLEKHA6, HYCC2, ZYG11B, ZBTB39, SLC1A2, USP6, GOT1, PTH, DDX3Y, RHEB, SYBU, USP47, NLK, PRCD, PCDHA12, TSHZ1, ZCCHC24, SPOPL, TENT5B, PLA2G15, ZBTB43, PIK3C2A, GRM1, PDGFA, GLB1, OSBPL8
Column: NIHMS323367-supplement-9.xls-miRNA_target-X143
Caption: more positive siRNAs (confirmed hits); Green, genes with <2 positive siRNAs. See Supplementary Tables 2–**8**

Genes (45): NEO1, MTMR6, HAND2, VSX2, NECTIN1, IRF2BP2, DGAT2, NDRG4, PDE4B, GPAM, GNG10, MGAT3, ZCCHC3, VCPIP1, RRBP1, ZFHX4, SPRY4, PLPP3, PDPR, MAPK11, OSTM1, FAM53B, SLC6A6, ARHGAP44, FIGN, LBH, NR5A2, PDIA6, PLAGL1, ONECUT2, MCC, PRDM16, PCDHA13, VPS37B, FHIP2A, ELN, ST8SIA3, XPO4, NFASC, ZBTB6, SPTY2D1, GRB10, PURB, UBE3A, DEDD
Column: NIHMS323367-supplement-9.xls-miRNA_target-X144
Caption: more positive siRNAs (confirmed hits); Green, genes with <2 positive siRNAs. See Supplementary Tables 2–**8**

Genes (44): SS18L1, XYLT1, NF1, RSBN1L, UBE4A, GREB1, HBP1, PDE4D, MECP2, PHACTR2, NFYB, SLC7A11, TAFA1, EML4, PCDHA2, ZC3H11A, MTMR9, OTUD4, GNS, NIPBL, MIGA2, STAC2, PMEPA1, ZFP91, RAP2C, FNBP4, ESS2, XPOT, LDLR, PAIP2, PPM1H, NECTIN1, YPEL1, NRIP1, MAPK1IP1L, IRF9, PRELID1, DEF8, ZMYND11, PHC2, VGLL3, SRC, MRTFB, RIMS4
Column: NIHMS323367-supplement-9.xls-miRNA_target-X145
Caption: more positive siRNAs (confirmed hits); Green, genes with <2 positive siRNAs. See Supplementary Tables 2–**8**

Genes (45): MXD1, PCDHA3, NOS1AP, OXR1, LEP, SLITRK4, PPP1R3D, OSTM1, ZFX, PCM1, PRICKLE4, ENAH, GRSF1, HEPHL1, VTI1A, RNF150, USP15, GPA33, NMT2, ZDHHC8, RNF8, ZNF200, PDPK1, STK38L, FAM3C, STARD13, JADE2, MKLN1, FASTK, SYN2, NPTX1, RASL12, ZNRF3, DHDDS, FNDC3B, MARS2, PICALM, HDAC4, IRX4, RSPO3, ZBTB34, PPM1F, NECTIN2, YAF2, MEGF9
Column: NIHMS323367-supplement-9.xls-miRNA_target-X146
Caption: more positive siRNAs (confirmed hits); Green, genes with <2 positive siRNAs. See Supplementary Tables 2–**8**

Genes (43): PPP1R12C, NR2C2, PALM2AKAP2, LIN7C, DHTKD1, EPHA10, PRDM13, GRIA3, HECW2, MASP1, HS6ST1, RYBP, DENND10, KDM2A, PHF23, CENPV, ZFHX4, NECTIN4, ZNF248, FOXF2, PCDHA4, DHRS1, ITFG1, NPC1, YOD1, ZNF341, PTBP3, OTUD4, MMP24, PDE1B, SNTB2, VPS13B, GTPBP3, DCAF11, RASSF5, SVOP, KMT2A, NPAS3, PHACTR2, MYBL1, STK17A, PITPNA, ZCCHC14
Column: NIHMS323367-supplement-9.xls-miRNA_target-X147
Caption: more positive siRNAs (confirmed hits); Green, genes with <2 positive siRNAs. See Supplementary Tables 2–**8**

Genes (44): LITAF, SYPL1, ZDHHC6, RAB15, DIAPH1, SYNPO, RPGRIP1L, DCAF10, NAB1, PCDHA5, RPRD1A, ZNF148, ZFP2, LTN1, PTGS1, NIPAL4, PHF21A, NRCAM, TLCD3A, TET3, PLAGL1, ITGB8, FOXK1, CRYBG3, SEC22B, PELI3, NPTN, PTPRK, NPTX1, GZMK, EPHB3, WDTC1, MOB3B, ZNF428, PAQR3, MDFI, PHOX2B, PPP3R1, SNX3, MOB1B, HECW2, RFWD3, HEG1, FBXO28
Column: NIHMS323367-supplement-9.xls-miRNA_target-X148
Caption: more positive siRNAs (confirmed hits); Green, genes with <2 positive siRNAs. See Supplementary Tables 2–**8**

Genes (44): PHF20, PTPN9, SORT1, EPS15, SEC23B, ZNF423, ZNF362, NRXN1, RUNX3, MSL1, PHYHIP, WIZ, NPTXR, PIKFYVE, DICER1, SINHCAF, SNRNP40, ZEB2, RGS4, HDAC2, RSU1, TACC1, NRSN1, JAZF1, SYT1, ZNF507, HIC2, PLPBP, MECP2, RAB24, PCDHA6, NAP1L1, FOXP1, TGFBR2, MOSPD1, TENT4B, PLAU, HLF, ZNF516, DLL4, PDE1B, IGSF11, FBXO48, QSER1
Column: NIHMS323367-supplement-9.xls-miRNA_target-X149
Caption: more positive siRNAs (confirmed hits); Green, genes with <2 positive siRNAs. See Supplementary Tables 2–**8**

Genes (43): PCDH10, HELZ, XYLT1, PIP4K2B, PDE4A, RYBP, KGD4, SRSF1, MEF2D, ZNF777, ETV4, YTHDC1, PIK3R1, JOSD1, POGZ, PURB, ZXDC, RAB23, DLX2, NUDCD1, TJP1, RIMS3, NUCKS1, PTPN9, FBXW11, SYT9, RAB34, MYLK4, HNRNPF, NAA15, PLXNA2, IL1A, ZNF516, TET2, RTKN2, ONECUT2, H2AC13, DLL1, SOX11, ZFPM2, RIMKLA, PCDHA7, FREM2
Column: NIHMS323367-supplement-9.xls-miRNA_target-X150
Caption: more positive siRNAs (confirmed hits); Green, genes with <2 positive siRNAs. See Supplementary Tables 2–**8**

Genes (41): RAB35, SALL2, AJUBA, HIPK2, PDE4D, YTHDF1, SRSF3, NCS1, NUFIP2, ZNRF3, FIBIN, ING5, TEX2, OSBPL3, NUDT4, NCAM1, FASTK, RAB5B, TLK1, YBX2, KAT6A, PMEPA1, SYVN1, SPCS2, RAG1, SCD, POM121C, PCDHA8, DENND6A, HK2, IRAG1, DLL4, PCDH17, PLXNA1, RAB4B, POGZ, ZFYVE26, DLX5, MEIS3, HOXA9, RNF125
Column: NIHMS323367-supplement-9.xls-miRNA_target-X151
Caption: more positive siRNAs (confirmed hits); Green, genes with <2 positive siRNAs. See Supplementary Tables 2–**8**

Genes (39): PGM2, NAA30, PNRC1, INO80, PCDH19, FAT2, HOXD1, NUFIP2, LSM12, FRMD4B, RAPGEF1, RNMT, PPARGC1A, TENT4A, PEDS1, HLTF, NUMBL, HLF, TMEM168, NCOA1, YOD1, MGAT4A, RAP1B, AMER1, PODXL, ZBTB38, RAP2B, SCN8A, ZMYM2, TBC1D25, PCDHAC1, SPRY3, PAK5, SH3BGRL3, SMIM3, KAT2B, DLST, SASH1, DMRTA1
Column: NIHMS323367-supplement-9.xls-miRNA_target-X152
Caption: more positive siRNAs (confirmed hits); Green, genes with <2 positive siRNAs. See Supplementary Tables 2–**8**

Genes (38): ZNF592, ANO3, NUP153, RASSF5, RASL10B, PHACTR4, DNAJB14, SPTLC2, FBXO10, ZBTB5, NEUROD1, DNAJB4, SEL1L, PPP1CA, HMG20A, NBEA, LYPD3, PPP1R9A, TCF12, PBX3, SDHC, PCGF5, PCDHAC2, FAM131B, RBL2, HMGXB4, PLPP3, SH3TC2, PPP1CB, INPP5A, KCNJ8, TMEM68, FRS2, RDH10, RPS6KA3, HPRT1, ZBTB44, MYO16
Column: NIHMS323367-supplement-9.xls-miRNA_target-X153
Caption: more positive siRNAs (confirmed hits); Green, genes with <2 positive siRNAs. See Supplementary Tables 2–**8**

Genes (39): MAN2A1, RC3H1, ZDHHC2, ZER1, RBM47, IPO5, U2SURP, OGT, NDRG4, RBM15, PPP1R3F, FMR1, PCGF5, SLC10A7, PLPBP, PDCL, JADE2, RICTOR, MGLL, RUBCN, FBXO31, RSPO3, FAM168B, DNM2, HS2ST1, PPP2R1B, FSTL1, TMOD2, TMEM178A, HMGA2, NXT2, NLK, NDRG3, DOLPP1, PDCD10, PRKD1, TMCC3, SEMA3A, HOXA11
Column: NIHMS323367-supplement-9.xls-miRNA_target-X154
Caption: more positive siRNAs (confirmed hits); Green, genes with <2 positive siRNAs. See Supplementary Tables 2–**8**

Genes (40): DNMT3B, SRSF1, PPP2R2C, PRR12, RUNX1T1, RBFOX2, FOXF2, PDCD6IP, RBPMS2, OLFM1, BICRAL, PHF20, FBXO41, DPY19L4, ORMDL2, ZDHHC23, SSBP2, ZXDA, SENP5, RIMS4, FUBP1, FAM3C, MAN2A2, IPPK, HNRNPU, RGMA, TMEM97, NEDD4L, HOXD1, SLC23A2, NEBL, TMEM181, PRP4K, PPP2R5C, MIB1, PER2, NOG, LGALSL, PCSK1, TOB1
Column: NIHMS323367-supplement-9.xls-miRNA_target-X155
Caption: more positive siRNAs (confirmed hits); Green, genes with <2 positive siRNAs. See Supplementary Tables 2–**8**

Genes (40): RIMS3, KIAA0513, NPTN, HOMEZ, AFDN, ITGA6, PTPN5, PAK5, AGFG1, IGF1, DSEL, FUBP3, OLIG3, REV3L, PRDM1, PER3, FOXP1, ZXDB, MANEAL, NID2, RNF41, PHLPP2, SALL1, PURB, SLC25A22, CELF3, SGK1, PRIMA1, PDAP1, NEGR1, DUSP3, STK35, TMEM25, PDE4D, FBXW11, RCC2, FAM53C, SELENON, TRPC4AP, ZFAND3
Column: NIHMS323367-supplement-9.xls-miRNA_target-X156
Caption: more positive siRNAs (confirmed hits); Green, genes with <2 positive siRNAs. See Supplementary Tables 2–**8**

Genes (38): PROK2, SCML4, FCHO2, QKI, PTPRB, AGFG2, ITGB8, IMPDH1, UHRF2, OSBPL11, RFXANK, NRXN1, STRN3, RIMS4, SAMD12, NFIB, FRMD6, PRRC1, MTMR3, RIPOR2, NHSL3, ZXDC, TNRC6A, ZFPM2, FXR1, AGFG1, PDGFC, PGM2L1, PANK1, SLC25A36, PDE10A, PITPNM2, TSN, RFX1, MAP2K4, DYRK2, PATL1, SH2D2A
Column: NIHMS323367-supplement-9.xls-miRNA_target-X157
Caption: more positive siRNAs (confirmed hits); Green, genes with <2 positive siRNAs. See Supplementary Tables 2–**8**

Genes (38): FXR2, RAB11FIP2, SH3PXD2A, USF1, CLASRP, RGL1, FBN1, TNRC6B, E2F3, LGALSL, PTBP1, NFIL3, RNF8, PDS5A, MAPK14, HTT, TTC39A, PHC3, FGD1, PTPRT, FSTL5, DZIP1, SUMO2, RBSN, PATL1, MTUS1, PKN2, PRSS35, KIAA1549, SRSF7, SLC35F1, OTUD3, SCYL3, PDE4B, PDE5A, RGS14, INHBB, NUDT10
Column: NIHMS323367-supplement-9.xls-miRNA_target-X158
Caption: more positive siRNAs (confirmed hits); Green, genes with <2 positive siRNAs. See Supplementary Tables 2–**8**

Genes (37): PSMD7, PLEKHO2, JARID2, E2F5, SH3TC2, KIF26B, MYO1F, PLXNA2, RAB11FIP1, SCAF11, ZMYND11, RIMS4, UBE2R2, NFYA, ID4, RAD23B, PEG10, G6PC1, TOR1AIP1, INSIG1, PDE4A, E2F7, PTEN, PDE4D, HVCN1, SEC14L2, FGF4, OXSR1, PDXDC1, FXR1, SYNJ1, SLC37A3, VAMP2, FBRS, RNF38, MAPK8IP3, RPS6KA3
Column: NIHMS323367-supplement-9.xls-miRNA_target-X159
Caption: more positive siRNAs (confirmed hits); Green, genes with <2 positive siRNAs. See Supplementary Tables 2–**8**

Genes (38): SH2D2A, ZNF521, PFKFB4, KDM2A, SLC39A10, EAF1, VCL, PTPN11, SYT1, RNF44, ONECUT2, PALM2AKAP2, MYO5B, SHROOM4, KIF3B, SH2D4B, FYCO1, NMNAT2, MAPKAPK3, TP53INP1, PDE7B, KCNA1, SEC62, RAP2B, PER2, RTF1, PLXNA3, IREB2, IGFBP3, IGF2BP1, PNN, RNF150, UBE3C, GABBR2, PDIA3, PTAR1, RAB24, EDA
Column: NIHMS323367-supplement-9.xls-miRNA_target-X160
Caption: more positive siRNAs (confirmed hits); Green, genes with <2 positive siRNAs. See Supplementary Tables 2–**8**

Genes (38): KCNH8, FBXW2, PON2, RSU1, SYT6, ITGA11, KLF3, OXSR1, TRAK2, DCAF7, ROBO1, NOVA1, SELENOI, NAPEPLD, FMNL3, IKZF2, MARCKS, GAL3ST1, IGSF11, SLC5A3, EFNB1, ZNF532, SH3GL2, PDK1, PNKD, RAI14, RTF1, PTPN12, PDE8B, SLC35A2, RTN2, FZD6, PTPN18, EDAR, CDK14, SHB, PAQR9, UBXN10
Column: NIHMS323367-supplement-9.xls-miRNA_target-X161
Caption: more positive siRNAs (confirmed hits); Green, genes with <2 positive siRNAs. See Supplementary Tables 2–**8**

Genes (39): UBE2W, MBTD1, RUNX1, CHST15, FBXW9, PGGT1B, IKZF4, NIPA1, PLPP5, RXFP2, TBC1D9, PELI2, KLHL18, TENT4A, CRACR2B, RASGEF1B, ZNF592, SKAP2, ITGB8, WNT1, USH2A, PAG1, SLC7A6, GALNT2, KCNMA1, RAB3D, PHACTR2, SIPA1L2, RAB10, NUFIP2, SLC8A1, SALL1, FNBP1L, SEMA6A, ROBO2, EFNB3, PGAP1, IL18, PCGF3
Column: NIHMS323367-supplement-9.xls-miRNA_target-X162
Caption: more positive siRNAs (confirmed hits); Green, genes with <2 positive siRNAs. See Supplementary Tables 2–**8**

Genes (38): ZNF740, PALM2AKAP2, EGLN2, INSIG1, PPP5C, RAB5B, FNDC3A, PHF20, PGGT1B, GAP43, JAKMIP1, RERE, PPARGC1B, GATA2, PCM1, SLC35C1, PHC1, USP24, RUNX2, UBE3B, MDGA1, WSCD2, FIGN, EGR1, IL1R1, TENT4B, NKD1, SARM1, KHSRP, RAB8B, RPS6KA4, TET2, KLHL28, PHOX2B, SMAP1, SIK2, SLC20A2, SATB2
Column: NIHMS323367-supplement-9.xls-miRNA_target-X163
Caption: more positive siRNAs (confirmed hits); Green, genes with <2 positive siRNAs. See Supplementary Tables 2–**8**

Genes (37): SLITRK3, PDCD4, RICTOR, PARP11, PHC3, SDAD1, PTBP1, S100PBP, RAI1, EGR2, XYLT1, RBM7, EIF2B2, RUBCN, KPNA2, PHF3, SH3BP5, RRBP1, SCAMP1, PIAS3, SNRPB, BPNT2, JARID2, UBR1, PHLPP2, SLC8A2, GATAD2B, FOXF1, NLK, MED14, VAV2, GATA4, JAKMIP2, PAN3, SMYD4, PPP1R14C, TIAM1
Column: NIHMS323367-supplement-9.xls-miRNA_target-X164
Caption: more positive siRNAs (confirmed hits); Green, genes with <2 positive siRNAs. See Supplementary Tables 2–**8**

Genes (37): PJA2, PRKAR1A, NME4, RHOQ, RRN3, PHF21A, GEM, RAPH1, JDP2, PHOSPHO1, MEIS2, KREMEN1, SUSD6, SEMA5A, PIGA, CNEP1R1, FOXL2, GCC2, SMAP2, SNAI2, SHC1, KATNAL1, EIF2B5, USP28, ZC3H12B, DCAF12, SEC23B, PTGFRN, PAX2, PDXP, MSMO1, SNRPD1, RNF38, PCBP2, IDO2, EHD3, SLN
Column: NIHMS323367-supplement-9.xls-miRNA_target-X165
Caption: more positive siRNAs (confirmed hits); Green, genes with <2 positive siRNAs. See Supplementary Tables 2–**8**

Genes (37): GDA, SEMA6A, RBM27, PITPNA, PIK3R3, MTCL1, SMG7, SEPHS1, WDR5, MLEC, FOXQ1, GJC1, PRUNE2, TLNRD1, PCGF2, PHF21B, SNX2, ZER1, TMEM35A, RPS6KA5, SOX5, SHOX2, RHOT2, INPP5A, PDZD2, S1PR1, JUP, UXS1, PLAG1, NME6, SNCG, FNDC5, PURB, AGO1, SEC24A, PCDH19, LAMA3
Column: NIHMS323367-supplement-9.xls-miRNA_target-X166
Caption: more positive siRNAs (confirmed hits); Green, genes with <2 positive siRNAs. See Supplementary Tables 2–**8**

Genes (36): WIPF1, RC3H1, RAC1, FOS, SFMBT2, PIM2, SCUBE3, MFHAS1, KCTD10, WNT5A, GMFB, MSRB1, RNF121, SNRK, SEMA6D, PLP1, RSBN1, PLAA, AGO4, SIN3B, NNT, PGRMC1, EIF2S1, SND1, PSMD7, ZNF248, MINAR1, SPARC, PCLO, CERS6, GLCCI1, SOD1, FRMD4A, INSIG2, PIK3R3, TNS1
Column: NIHMS323367-supplement-9.xls-miRNA_target-X167
Caption: more positive siRNAs (confirmed hits); Green, genes with <2 positive siRNAs. See Supplementary Tables 2–**8**

Genes (36): PODXL, PITPNB, EIF3B, GOLT1B, SRSF1, FURIN, PSMD9, KIAA1549, SNX30, RNF144B, NOVA1, INSR, FOXN3, SOBP, MN1, PLS1, RALBP1, SLAIN2, SFRP4, PCSK2, PLAGL1, XPR1, SPAST, SDC2, BICRAL, PDSS2, EIF3A, SAMD12, WIPF2, SLC16A2, TRIOBP, GLI3, RC3H2, SP1, GARRE1, LEF1
Column: NIHMS323367-supplement-9.xls-miRNA_target-X168
Caption: more positive siRNAs (confirmed hits); Green, genes with <2 positive siRNAs. See Supplementary Tables 2–**8**

Genes (35): SERTAD2, POU3F2, PMEPA1, SAR1A, SLC12A5, KLF3, LHX6, EIF4B, SGCD, FOXO3, SORBS2, YAF2, PITX2, INTS5, RER1, PHC3, RNF40, PSME3, SPTBN4, NRARP, GLIS2, MNT, PDAP1, SLC2A1, SRGAP2, PPARGC1A, TSPAN14, XKR4, ELF3, FXR1, GPATCH8, SUSD6, SSR1, RANBP2, PLCG1
Column: NIHMS323367-supplement-9.xls-miRNA_target-X169
Caption: more positive siRNAs (confirmed hits); Green, genes with <2 positive siRNAs. See Supplementary Tables 2–**8**

Genes (36): GXYLT1, PPP1CB, SASH1, ELK3, FYCO1, MOB1B, SGK1, RPS6KA1, PNPLA4, PDE11A, RAPGEF5, NRAS, STX6, UBE2E3, SLC35E4, PLEKHA2, SLC12A6, SESN3, SSX2IP, PHF20, IPPK, SOX4, SSH2, SLA2, PPARGC1A, ATG14, LHX8, PLAG1, FRAS1, ZBTB8A, YOD1, ADGRF5, KLF6, PTGFRN, EIF5A2, RNF214
Column: NIHMS323367-supplement-9.xls-miRNA_target-X170
Caption: more positive siRNAs (confirmed hits); Green, genes with <2 positive siRNAs. See Supplementary Tables 2–**8**

Genes (36): SETD5, ZFAND3, SLC1A3, LIF, PLEKHM1, FZD4, GPT2, PPP1CB, GNPDA1, ELL, PLAGL2, SCD, GAB1, PTP4A1, ZMPSTE24, PODN, NXT2, SLC16A7, PPP2R2C, ST8SIA3, SLC6A6, TAGLN2, KLHL3, SEC61A1, PDE4D, MOSPD3, RNF44, ELMO2, CCSER2, RBM12, UBE2Z, SLC6A1, KDM7A, SP1, ST3GAL5, PLCG1
Column: NIHMS323367-supplement-9.xls-miRNA_target-X171
Caption: more positive siRNAs (confirmed hits); Green, genes with <2 positive siRNAs. See Supplementary Tables 2–**8**

Genes (36): ELMO2, PTPN13, KLHL5, BLOC1S5, PPP3R1, SLC24A4, PHACTR4, SUFU, SLC6A17, GRB10, SGPL1, SNX11, JMJD1C, PLD5, SATB1, TAOK3, UBL3, SPCS2, OPRM1, PPP1R10, TENT4A, SCAF11, ZFPM2, SERTAD2, RBM24, SLC36A2, ENAH, LMO3, CRACD, ST8SIA2, POU4F1, GALNT4, KIAA1217, POU2F3, GOLGA1, FZD5
Column: NIHMS323367-supplement-9.xls-miRNA_target-X172
Caption: more positive siRNAs (confirmed hits); Green, genes with <2 positive siRNAs. See Supplementary Tables 2–**8**

Genes (34): PPP2CA, SLC39A10, PPP1CC, PPP2R2C, SH3BP4, TBC1D15, PHF12, SPRED2, SCN2A, RAB39B, SUZ12, ENDOD1, SLC25A42, PPP1R12A, GATAD2B, PTCH1, RBMS3, MYT1, JCAD, UNKL, GPR107, OSBPL3, SLC9A1, EN2, KANK1, PEAK1, PLXNA4, SNX30, ZFYVE9, STAG2, ARHGAP35, G6PC1, KPNA1, SETD7
Column: NIHMS323367-supplement-9.xls-miRNA_target-X173
Caption: more positive siRNAs (confirmed hits); Green, genes with <2 positive siRNAs. See Supplementary Tables 2–**8**

Genes (35): SH3PXD2A, GPR146, SCN2B, SOX11, GAB2, PRDM15, CCAR2, GBF1, USP15, SS18, SLC9A5, PPTC7, SLC26A4, KCTD5, GTF2H1, N4BP1, PHF19, RCAN2, SVEP1, SUPT16H, SLC4A4, ZMYND11, ENAH, KPNA4, LUC7L2, RELCH, P2RX1, RAD23B, PTPRB, SLC17A7, SGCD, POLD3, PRDM1, EPB41L4B, PPP2R2A
Column: NIHMS323367-supplement-9.xls-miRNA_target-X174
Caption: more positive siRNAs (confirmed hits); Green, genes with <2 positive siRNAs. See Supplementary Tables 2–**8**

Genes (35): SMAD4, RELL1, TGFBR3, EFCAB14, PAK1, LYPD6, SLC25A15, SIRT1, SYT6, NAA15, EPHA10, EPB41L1, HABP4, SPTBN2, ST7, PRDM16, PPT2, SIRPA, SYDE2, RALGDS, KIF1C, POLH, SLC35E4, ZBTB21, VGLL3, KPNB1, SCN5A, HCCS, SLC6A14, GCC2, PRICKLE2, PHLDA1, PSME3, PTPRD, SHTN1
Column: NIHMS323367-supplement-9.xls-miRNA_target-X175
Caption: more positive siRNAs (confirmed hits); Green, genes with <2 positive siRNAs. See Supplementary Tables 2–**8**

Genes (34): SYT10, SLC35C1, PPARGC1A, MAGI3, HBP1, ZNF518A, PHLDA3, PRELID2, SMG5, KIF13A, PRKACB, THBS1, PRKAG2, SLC39A10, GDA, VPS54, EPHA1, PTAR1, MINAR1, RELL2, SRGAP3, SLC7A6OS, SLC17A6, SEMA5A, KIF21A, RALGPS1, TEX261, STAG2, NAA50, PTPRE, PAPPA, EPS8, LAMC1, GLIS3
Column: NIHMS323367-supplement-9.xls-miRNA_target-X176
Caption: more positive siRNAs (confirmed hits); Green, genes with <2 positive siRNAs. See Supplementary Tables 2–**8**

Genes (36): ERC2, PTEN, PARD6B, HECA, NCOA1, DCAF5, SMAP1, SUPT16H, RANBP10, STAT2, ERN1, THRB, SLC38A9, PRIMA1, SLC46A1, PPME1, SMAD5, ZNF592, KIF13B, PURB, SNAP91, TFCP2L1, LBR, MAML1, GXYLT2, HDAC4, SERTAD2, PSMF1, KLF12, PTH, ANO1, REPIN1, SLC25A36, PLAGL2, GLIS3, BRD10
Column: NIHMS323367-supplement-9.xls-miRNA_target-X177
Caption: more positive siRNAs (confirmed hits); Green, genes with <2 positive siRNAs. See Supplementary Tables 2–**8**

Genes (36): EVI5, PPP4R3A, TIMP2, PPP1CB, LIN28B, PWWP2A, MAP3K11, SMARCC1, RGS7BP, SETD2, NEO1, SNRK, HIPK2, WNT11, PTP4A1, PLEKHG3, GMCL1, PRKD3, SUZ12, SMARCA2, GMFB, SLC32A1, KLF13, KIT, KLF5, TGFBR3, HECW2, TPPP, PTPN11, ESPN, STXBP4, RAP2B, PTGES3, PBX2, SLC4A4, ZNF609
Column: NIHMS323367-supplement-9.xls-miRNA_target-X178
Caption: more positive siRNAs (confirmed hits); Green, genes with <2 positive siRNAs. See Supplementary Tables 2–**8**

Genes (36): RABGEF1, SLC7A1, KLF13, MAP3K14, SHOX, SNX30, HLF, GNA13, GNS, PRPF40A, TANC2, PPP1CC, TMEM183A, PPP4R3B, TRAPPC3, LIN7C, RIMS3, XRN1, SLC37A3, PNMA1, TGIF2, ZNFX1, TAF15, NFAT5, QKI, PTPRD, ESRRA, LAMP1, RAP2C, KLHL3, MIEF1, PURB, DENND6A, PBX3, HEG1, SNX16
Column: NIHMS323367-supplement-9.xls-miRNA_target-X179
Caption: more positive siRNAs (confirmed hits); Green, genes with <2 positive siRNAs. See Supplementary Tables 2–**8**

Genes (36): YY1, ZSCAN2, SORCS1, PCYT1B, PSD3, RAD21, SNX29, TMEM97, RNF138, RAB38, LARP1, RAPGEF6, PPP1R12C, SLC12A5, PYROXD1, GOLGA1, SMAD6, LMO1, GNB4, KLHL20, HNF1B, FAM117A, MAP3K2, SMG1, HLF, TLK1, NFIB, TBL1XR1, TAX1BP3, SLC7A6, ESRRG, PPP1CB, KLRD1, PTPRM, TSPAN9, SMS
Column: NIHMS323367-supplement-9.xls-miRNA_target-X180
Caption: more positive siRNAs (confirmed hits); Green, genes with <2 positive siRNAs. See Supplementary Tables 2–**8**

Genes (33): ZBTB34, PTK2, TNC, NFX1, SLC6A17, GNG2, HNRNPD, RAPH1, PDE12, RAB5A, PPP1R12A, LMO3, TBC1D10B, SMPD3, LASP1, SP1, RNF150, GOSR1, KPNA3, HOXA3, SNX22, ETNK1, TTC7B, SOX5, PABIR1, TGFBR1, KLHL3, RAB21, ANO3, PPP2R2A, SMAD7, SLCO2A1, RAB24
Column: NIHMS323367-supplement-9.xls-miRNA_target-X181
Caption: more positive siRNAs (confirmed hits); Green, genes with <2 positive siRNAs. See Supplementary Tables 2–**8**

Genes (35): TBC1D24, SP7, HOXA5, CERS2, PDGFB, GPAM, SLC35G1, PTPA, LMTK2, RAPGEF2, HNRNPU, NOL4, PPTC7, PABIR2, TLK2, KY, RASA3, SMCR8, TNFRSF1B, SP1, GPD2, RARB, KPNA4, ETV1, SMAD6, STK39, RAB35, TUT4, MCL1, SOX11, RBM26, NECTIN1, SNX13, RNF38, TTPAL
Column: NIHMS323367-supplement-9.xls-miRNA_target-X182
Caption: more positive siRNAs (confirmed hits); Green, genes with <2 positive siRNAs. See Supplementary Tables 2–**8**

Genes (33): RCOR1, SNX27, LHX9, AGFG1, NOVA1, TNRC6B, SP2, PDP2, SV2A, THAP3, RTL8C, RBM26, RPGRIP1L, KPNA6, EVI5, RAB1B, SRCIN1, SNX30, TMX1, HOXB3, GPR137C, PRKCE, PRICKLE2, SPIN1, TMEM47, TNFRSF21, GPX7, MED12L, RAB39B, LDLRAP1, RASL12, RAPGEF5, ZFPM2
Column: NIHMS323367-supplement-9.xls-miRNA_target-X183
Caption: more positive siRNAs (confirmed hits); Green, genes with <2 positive siRNAs. See Supplementary Tables 2–**8**

Genes (33): UBR5, SORT1, TNRC18, TAGLN, GRM4, LHFPL6, RALBP1, SOBP, NPTXR, HS2ST1, TLE3, RNF125, SP4, MED13L, EXOC3L2, TNFRSF21, GRHL2, SNTB2, ZNF770, RBFOX2, RBM15B, TPD52, PTP4A1, SPSB1, RPS6KA3, L3MBTL3, HOXC8, RAB33B, PRKAB1, LIN54, NIBAN2, PGM2L1, RBM47
Column: NIHMS323367-supplement-9.xls-miRNA_target-X184
Caption: more positive siRNAs (confirmed hits); Green, genes with <2 positive siRNAs. See Supplementary Tables 2–**8**

Genes (35): TEAD1, TGFBR1, LIX1, SOS1, FAM133A, ROR2, HOXD1, QTMAN, PGRMC1, TNRC6A, MEF2C, RBM24, GRPEL2, TNKS, LPP, TMEM63C, RBMS1, SOX11, RAP2A, TRIM26, SPSB1, LBH, PTPRK, FAF2, LHX5, HSPA9, RYR2, PRKCA, ZNF831, RFC1, SSC4D, SPOPL, RCBTB1, EXOC5, NRK
Column: NIHMS323367-supplement-9.xls-miRNA_target-X185
Caption: more positive siRNAs (confirmed hits); Green, genes with <2 positive siRNAs. See Supplementary Tables 2–**8**

Paper: PMC3229641 (part 5 of 6)
